Paper: PMC5318382
Gene lists read by software from the paper's tables and supplementary files (Rummagene). Names were converted to human gene symbols, whatever the organism studied; row order is not kept.

Column: Table2.XLSX-S2-Unnamed_4
Caption: Click here for additional data file
Genes (7): FAM90A1, JPH3, GNG11, CASP1, MAP2, CARD16, PRKACB

Column: Table7.XLSX-S7-Unnamed_4
Caption: Click here for additional data file
Genes (5): ZNF518B, PAGE2B, UGT2B28, CHST6, CNTN2

Column: Table4.XLSX-S4-Unnamed_4
Caption: Click here for additional data file
Genes (158): GNPDA1, GZMA, ATP4A, EDN1, DDO, ELFN2, CLDN5, KLF11, NXPH4, COL5A1, DHODH, DDX43, KSR2, CD22, ODAD2, H3C8, TMEM35A, R3HDML, ZFP82, PRICKLE1, FRMD6, MTSS2, NODAL, NOS2, CD96, DZIP1L, ECHDC3, PAGE4, MMP3, SLC12A3, SRRM3, SLC34A1, MVB12B, ZNF385B, COBLL1, COPZ1, ENTPD7, FZD10, C5, TTN, LIF, GRID1, HTR3D, CAB39L, FLT1, EFHC2, GAS2L3, PLD4, GNG3, ZKSCAN8, FRMPD1, MRGPRX2, MS4A7, SYDE2, ZNF93, EMCN, KCNN3, FLT3, CRMP1, LCE2B, NECAB2, AZGP1, SLC12A7, PLIN2, F2R, BPIFB4, DOC2B, DAPP1, PHLDB1, KCNK10, TCEAL6, ENOX1, NANOS1, FGD5, PALM2AKAP2, COL8A2, ALDH2, SFRP5, CA8, MX1, HSH2D, H2BC21, H3C7, BCL6, PFKFB4, FSCN1, RTL6, LGI2, SERTM1, RGS17, FABP6, LKAAEAR1, CBY3, FAM221A, TLR2, SDHAF4, PTPRR, CLEC2D, HTR2A, REST, ENTPD8, MADCAM1, EFS, IL2RG, CKLF, SEMA5A, TPK1, TTC9, SLC16A7, RAB39B, EXOC5, LSP1, DLX4, TESMIN, ZMYM1, ETV4, MAPT, ABTB3, PTGS2, TTC23, H1-0, MOBP, MPV17L, CELSR1, MOB3B, GPR65, NECTIN1, GPR39, CD200, MCM2, GUCY1B1, FARSB, IL18, ADTRP, SNX29, SRGAP3, GZMK, SEPTIN3, KIR2DS4, NLRP3, TNFRSF13B, CD180, PPM1E, SOX3, ZNF585B, OASL, FLRT3, ARRDC5, APOC1, CYBB, MXRA8, TNFRSF11A, PHACTR1, NPPC, ZNF525, ZNF14, RASEF, S100A10

Column: Table1.XLSX-S1-Unnamed_4
Caption: to the groups I to IV under each condition are listed in Supplementary Tables **S1**  Click here for additional data file
Genes (82): FOSB, GDAP1L1, PRKG1, RAPGEF3, KIAA1671, FNDC5, EGR1, ADGRE2, TNF, PHEX, AARSD1, CCND2, TEP1, B4GALNT4, MGAT5B, HNRNPM, WIPI1, CYCS, SPANXA1, IZUMO4, CATSPERG, SLFN5, TCN1, MTSS1, LAMB4, TNFRSF1B, OGN, HS6ST3, CAPN13, BMP8B, HHIP, ALDH8A1, PHLDA1, BARX1, SBSPON, APBA1, ATP7B, TSNAXIP1, SLA2, ARHGEF25, NEK3, MORN3, TMEM204, FSAF1, SPANXB1, HES1, KIAA0319, G6PC1, VCX2, CDH15, SLC6A13, MOXD1, LHX2, CCR1, PPP1R14A, LOXL1, CXCL2, DNAJC15, PRL, ADAM11, MELTF, MYO15B, SYCE3, FBXL22, PGAP1, SPAG16, PIGZ, CYP46A1, RUNX1T1, CSRNP1, PLA2G4C, MED18, DUSP5, SOCS2, HCST, MUCL1, EDN1, C12orf56, TET1, FOS, HTR7, JUN

Column: Table6.XLSX-S6-Unnamed_4
Caption: Click here for additional data file
Genes (10): DDIT4L, GNG11, LILRB3, ANKRD24, YOD1, TNF, TSPAN15, LRP2, CASP1, KLRC1

Column: Table5.XLSX-S5-Unnamed_4
Caption: Click here for additional data file
Genes (71): SMOC2, CBFA2T3, TRIM7, LOXL2, ST3GAL5, SCML2, SOCS2, PMEPA1, GRIN2C, FZD3, PIP5KL1, CXCR5, DRAXIN, RUNX1T1, WIPI1, SPINT2, PPM1J, TNFRSF1B, BDH2, SPATA9, MAB21L2, MEGF11, CCND2, TMEM184A, SLC2A4, NECAB2, TNFAIP3, PDZD7, LFNG, DENND2B, RYK, DOK7, TFF3, RGS9, NEK3, LHX2, CISH, TRIB1, PIGZ, FNDC5, PPP1R14A, KRIT1, FHDC1, EFEMP2, LRFN2, NRIP2, CCR1, C5orf24, TNFRSF21, CAPN13, GPT, TTC16, SELPLG, PIR, CARNS1, GRK4, ATP7B, DAPL1, OLFML3, SSH3, PROSER2, OBSCN, PWWP2B, GFI1B, HNRNPM, TBC1D25, LGR6, PPM1H, GPR146, PDE4B, GJA3

Column: Table3.XLSX-S3-Unnamed_4
Caption: Click here for additional data file
Genes (13): ADRA2B, WNT3, EGLN3, CTSZ, SCAND3, ZNF432, P2RY14, MRGPRF, ETV7, ZNF518B, CD300LF, TCEAL4, CHST6

Column: Table8.XLSX-S8-Unnamed_4
Caption: to the groups I to IV under each condition are listed in Supplementary Tables S1–**S8**  Click here for additional data file
Genes (398): MCM2, SPP1, FGF5, DMD, SLC5A9, TRPC3, COL8A2, OR1S2, GZMA, TOMM20L, NFKBIZ, KIAA1328, SERPIND1, ANKRD44, GABRA2, PRICKLE1, SLC9A2, RAB39B, AMOTL2, MYOM3, OSGIN1, HBG1, UNKL, HEXA, EVC, BEST3, MB, TCN1, WFDC2, OTUD7A, ENOX1, TMTC1, RBL1, GATA5, ADCY1, MYH6, MTMR10, DNAJC25, CX3CL1, CCL2, SPON1, CCDC198, RGS8, DIRAS2, ZIK1, ARHGAP35, CLIC5, ANKRD36B, HUS1, DNAJC6, SEPTIN1, GRK7, PTPRC, ZNF772, FN1, ADRA2C, FLT1, GNPDA1, CREB5, SHISA2, POLR2A, AR, ICA1L, WNT10B, RASEF, PCDHGA8, RND3, ATP12A, JSRP1, NDFIP2, CCR7, ITGB7, ZBTB40, PCSK5, TLR4, XYLB, IL17RB, EGF, ARHGEF17, TNF, KMT2C, HVCN1, PANX2, TLR6, LBP, CAMTA1, THEMIS2, HSPA1A, DLX2, MOB3B, TRIM72, PPARG, DHODH, CAV1, CHRM1, KMO, VEGFA, SC5D, MTURN, FAABTP, XCR1, LRRC73, NEFH, PROCR, ZDHHC14, HTRA3, EMCN, TTC23L, EMP1, GSTM3, DUOX2, HDAC9, GUCY1B1, MFAP3L, FIGN, OCIAD2, PCSK9, BTBD8, ATOSB, RGS1, DYNC1I1, SV2B, MAGEL2, DLK1, MX1, VAV2, TMEM185A, FOXA2, RAB3C, UBXN10, TUBB3, LIMD1, GRAMD1B, NCF1, ALG11, LPA, GPX3, MUC6, IL4, ADRB2, ZNF804A, ADM, ETV1, ZMYM1, COL5A2, FGF2, KDF1, ENPP4, LST1, INA, IL10, RAPH1, AP3B1, NEIL1, TRAF3IP3, TBATA, USP27X, UNC5C, AP1M2, ECRG4, SENP6, CD34, RNF213, ELAVL3, JAKMIP3, ZNF658, S100A10, GHRL, SYNE1, CKLF, SLC38A3, LELP1, LDB3, SLAMF1, CLEC2D, PDE2A, RSPH4A, TRIM62, CD180, KCNK16, CFAP43, CPED1, IL3RA, ZDHHC15, VPS26B, SLC25A2, CRH, DAPP1, MYOG, THBS2, ST3GAL6, MRGPRE, PLPP7, NNT, AP3B2, CD1C, SH3TC1, STUM, PALM2AKAP2, TTC23, FBXO15, TFF3, SPSB1, SLC7A11, CSRNP3, ESPN, SLC16A3, B3GNT5, SLCO1A2, GTF2H5, ROS1, KLK2, TEX19, SLC12A3, GRM7, SLC12A7, PLSCR2, MAOB, SPTA1, ZNF233, NMUR2, SH3TC2, ITGA9, DMKN, GREM1, ACAD10, ZNF561, HIF3A, IL2, AIFM2, COTL1, CCR2, GBX2, ZNF431, CDKN2A, CDK13, FGF10, ZBED11, MAP3K15, CST9L, ALOX5AP, HYAL1, LPXN, PPM1E, SAA2, MUC20, SLAMF7, PMFBP1, PAH, C6orf118, TCF15, GADD45G, B3GNT7, CD36, LGALSL, ATP11A, SAXO6, LRRC2, RABL6, SPTLC3, EXT1, TOX2, GABARAPL1, NAP1L5, APC2, CA12, SLC22A17, MGLL, OAS2, FEM1C, BMPR1B, DKK1, MMP1, ZFAND4, OTULINL, COPZ1, CLDN3, PLG, FAM241B, ACR, ESR1, CCDC81, HEMK1, HBE1, SPDYE3, TREML2, ALPK2, DLX3, TEAD1, CALR3, ITGB2, TPRG1, LRRN4, ISG20, C3, CYP26B1, ARHGEF5, EPHB3, CD44, CD22, SPTSSB, CD5L, GAS2L3, KANK1, LTB, KSR1, TUSC3, RTN4RL2, DRP2, ZNF45, F2, KCNMA1, C6orf89, ADAMTS3, MSH2, MYL7, ENPP1, CYSLTR2, ANKRD31, LGI2, CAV2, CAB39L, CACNA1H, PI16, IGF2BP1, INHBB, NOS2, ACSBG1, SMG6, TBXAS1, KRTAP4-2, IL18RAP, EFS, TRIL, CPA4, DYSF, NGB, POU2F3, SRPK3, SRSF12, HSPA2, PLXDC1, ZNF664, TESMIN, ZIC4, ZNF586, USF3, IFNA10, CORIN, CBR1, RTL6, VPREB3, LGALS4, PCDHB2, DRC9, LILRB2, EFHD1, A1CF, TMEM255A, CFHR5, SERPINB11, CT83, BAG3, GALNT18, ZNF530, CRIPTO3, ATP6V1G3, APOB, FGR, SYBU, ABCB1, GRTP1, BRCA2, CD69, B4GALNT1, HNMT, SEMA3F, CEP112, ZNF280A, MORC4, MS4A1, HMOX1, CARD11, COL1A1, GRM3, BCAN, ATP8A2, DEUP1, TRNP1, ADHFE1, ZFP57, GPR149, PLEK, IL2RA, ESR2, COL5A1, NPPA, HSPA1L
